Gene lists read by software from the paper's tables and supplementary files (Rummagene). Names were converted to human gene symbols, whatever the organism studied; row order is not kept.

Genes (8): ABCB1 CYP2C8 CYP3A4 CYP3A5 SLCO1B1 SLCO1B3 UGT1A1 UGT1A3
Column: CPT-112-676-s002.docx-0-Gene
Caption: candidate‐gene analysis, we selected missense or suspected functional variants with MAF of ≥0.01 (Table **S1**)  Table S1  Click here for additional data file

Genes (7): CYP2C8 CYP3A4 CYP3A5 SLCO1B1 SLCO1B3 UGT1A1 UGT1A3
Column: CPT-112-676-s002.docx-0-Protein
Caption: candidate‐gene analysis, we selected missense or suspected functional variants with MAF of ≥0.01 (Table **S1**)  Table S1  Click here for additional data file

Paper: PMC9540481
